Paper: PMC5753651
Gene lists read by software from the paper's tables and supplementary files (Rummagene). Names were converted to human gene symbols, whatever the organism studied; row order is not kept.

Column: medsci-05-00022.nxml--Gene
Caption: The majority of the variants were located in the SCN5A, KCNH2 and RYR2 genes (**Table 6**)  Number of variants tested for each gene for each iteration for the custom-cardiac panel and TruSight® Cardio panelBAG3CACNA1CCACNB2CASQ2DSC2DSG2DSPGLAKCNA5KCNE1KCNE2KCNH2KCNJ2KCNQ1LMNAMYBPC3MYH6MYH7MYL2PKP2RBM20RYR2SCN1BSCN5ASCN10ATNNI3TNNT2TPM1TTNTotal
Genes (29): BAG3 CACNA1C CACNB2 CASQ2 DSC2 DSG2 DSP GLA KCNA5 KCNE1 KCNE2 KCNH2 KCNJ2 KCNQ1 LMNA MYBPC3 MYH6 MYH7 MYL2 PKP2 RBM20 RYR2 SCN10A SCN1B SCN5A TNNI3 TNNT2 TPM1 TTN
